Paper: PMC8591160
Source: Rummagene, which extracts columns of genes from supplementary tables. Genes are given as human symbols even where the study used another organism, and not in the table's order.

Column: fimmu-12-769543.nxml--Alternative_Names
Caption: of viral antagonism (73), including several that are cleaved by (+)ssRNA viral proteases ( **Table 2**)  Select list of IFN pathway-related targets of (+)ssRNA virus proteasesSTINGRIG-IMAVS3C (CVB3, SVV)RipletMDA5STAT2TRIF3C (CVB3, SVV, EV68)3CD (HAV)NEMO3C (FMDV, HAV)IRF7IRF9
Genes (7): CARD8, PABPC1, STING1, NLRP1, RIGI, NFKBIA, IFIH1

Column: fimmu-12-769543.nxml--Host_target
Genes (10): IFIH1, MAVS, RNF135, IRF7, IRF9, STING1, IKBKG, RIGI, STAT2, TICAM1
